Paper: PMC12446754
Gene lists read by software from the paper's tables and supplementary files (Rummagene). Names were converted to human gene symbols, whatever the organism studied; row order is not kept.

Column: research.0898.f1.docx-0-Gene
Genes (25): AFP, ALB, ARG1, ASL, ASS1, CPS1, CYP1A2, CYP2C9, CYP2D6, CYP3A4, FOXA1, FOXA2, GATA4, HHEX, HNF4A, IL6, KRT19, NANOG, OTC, PLXNA2, SERPINA1, SOX2, SOX9, TBX3, TF
